Paper: PMC8764408
Source: Rummagene, which extracts columns of genes from supplementary tables. Genes are given as human symbols even where the study used another organism, and not in the table's order.

Column: fmicb-12-783103.nxml--Sample_type
Caption: and 5 strains (2.2%) of B. coagulans were identified by morphological and biochemical tests (**Table 4**)  Positive Bacillus spp. isolated in different feed and other samplesLFBFDFCFFFEMHSTotal
Genes (5): CFD CFTR MAP3K14 CFB LTF
